Paper: PMC12561477
Gene lists read by software from the paper's tables and supplementary files (Rummagene). Names were converted to human gene symbols, whatever the organism studied; row order is not kept.

Column: biomedicines-13-02527.nxml-Table_2-Gene
Genes (6): GAPDH, GJA1, SEH1L, TCF3, TUBA4A, ZYX
